Paper: PMC3335977
Source: Rummagene, which extracts columns of genes from supplementary tables. Genes are given as human symbols even where the study used another organism, and not in the table's order.

Column: v1.xml-Table_1-Ligands
Genes (7): PPBP, CXCL1, CXCL3, CXCL8, CXCL2, CXCL6, CXCL5
